Paper: PMC12858885
Source: Rummagene, which extracts columns of genes from supplementary tables. Genes are given as human symbols even where the study used another organism, and not in the table's order.

Column: 41416_2025_3280_MOESM2_ESM.xlsx-Correlations-Unnamed_8
Genes (36): TSPAN4, CRIP2, KCNK5, CXCL16, GPC1, IL1RN, HUNK, AGMAT, MYB, VAMP5, GLIPR1, KIFC3, ICAM1, TIMP2, MRAS, TUBB6, CDX1, ABHD4, RHOD, ANXA1, TPM2, GSN, CD99L2, PDSS1, PLAUR, LAPTM5, COL18A1, HOOK1, ARL4C, SERPINH1, PLK2, PHLDA3, SLC27A2, S100A4, CLU, WTIP

Column: 41416_2025_3280_MOESM4_ESM.docx-0-Target
Genes (10): TSPAN4, CDX1, TUBB6, ARL4C, MRAS, TIMP2, MYB, GAPDH, AGMAT, ACTB
